Paper: PMC10130905
Gene lists read by software from the paper's tables and supplementary files (Rummagene). Names were converted to human gene symbols, whatever the organism studied; row order is not kept.

Column: JEM_20221483_TableS2.xlsx-Table_S6-Gene
Caption: and Dalla-Favera, 2010, and Cd55, an inhibitor of complement signaling (Lublin and Atkinson, 1989; **Table S2**)  shows details information on RNA-seq analysis  Click here for additional data file
Genes (19): ABCB1 CCR6 CD55 CD63 DDX60 ENC1 FXYD5 HLA-A IFFO2 IFI16 IL13RA1 MYO7B NR4A2 RIN3 SELL SKI SLC25A24 VAV3 ZMYND11
